Gene lists read by software from the paper's tables and supplementary files (Rummagene). Names were converted to human gene symbols, whatever the organism studied; row order is not kept.

Genes (11): TET2, RUNX1, IDH1, ASXL1, NRAS, NPM1, IDH2, TP53, CEBPA, KIT, DNMT3A
Column: 41408_2021_Article_425.nxml--Mutation
Caption: in sometimes intricate balancing acts. For example, a mutation of nucleophosmin-1 (NPM1) without a FLT**3**  Clinically relevant mutations in acute myeloid leukemiaFLT3-ITDFLT3-TKDNPM1CEBPADNMT3ARUNX1ASXL1KITNRASIDH2IDH1TET2TP53

Paper: PMC7900255
